Paper: PMC12692369
Gene lists read by software from the paper's tables and supplementary files (Rummagene). Names were converted to human gene symbols, whatever the organism studied; row order is not kept.

Column: ijms-26-11559.nxml-Table_1-Key_Gene_s
Genes (5): GSDMD, LAMP1, CASP3, GPX4, RIPK3

Column: ijms-26-11559.nxml-Table_2-Gene
Genes (9): TBP, SOD2, GSDMD, CALR, HMGB1, CASP3, RIPK3, LAMP1, GPX4
